Paper: PMC6459902
Gene lists read by software from the paper's tables and supplementary files (Rummagene). Names were converted to human gene symbols, whatever the organism studied; row order is not kept.

Column: 41598_2019_Article_42253.nxml--Target_PRRs
Caption: In this study, we first examined the immunostimulatory effects of **1**  Pattern recognition receptor (PRR) ligands used in this study and their target PRRsTLR1/2TLR3TLR4TLR5TLR7/8TLR9TLR7TLR8STING
Genes (7): STING1, TLR3, TLR4, TLR5, TLR7, TLR8, TLR9
